Source: Rummagene, which extracts columns of genes from supplementary tables. Genes are given as human symbols even where the study used another organism, and not in the table's order.

Genes (458): A2M, ABCA3, ABCC6, ACKR3, ACKR4, ACP3, ACP5, ACTA2, ACTBL2, ACTG2, ACVRL1, ADAM12, ADAM19, ADAMTS6, ADAMTS8, ADH1A, ADH1B, ADH1C, ADM, ADM2, ADRB2, ADSS1, AFP, AHNAK2, AK4, AK5, AKAP12, AKR1C3, ALDH1A1, ALDH1A3, ALDH1B1, ALDH1L2, ALDH3A2, ALPK2, AMIGO2, AMPD3, AMTN, AMZ1, ANGPTL2, ANGPTL4, ANKRD1, ANKRD33B, ANO3, ANXA8L1, APCDD1, APCDD1L, APOC1, APOL6, AQP3, ASNS, ASPA, ASPN, ATOH8, ATP10A, ATP1A2, ATP1B1, BAALC, BATF2, BDKRB1, BDKRB2, BFSP1, BHLHE40, BMP2, BMP6, BMPER, BTN3A2, C16orf89, C1QTNF3, C1S, C4B, CA11, CALD1, CAMK1D, CAMK2N1, CARD16, CASP1, CATSPERZ, CCBE1, CCDC102B, CCL2, CCN2, CCN3, CCR10, CD302, CD36, CDC25B, CDH2, CDH6, CDHR3, CEMIP, CEMIP2, CENPN, CHAC1, CHI3L2, CHST6, CILP, CIT, CLDN11, CLDN23, CLEC18B, CLEC3B, CLIC4, CLMB, CLTCL1, CMKLR1, CNN1, COL10A1, COL13A1, COL14A1, COL4A1, COL4A2, COL4A6, COL5A1, COLEC12, COMP, CRLF1, CTH, CTPS1, CXCL12, CYP27A1, CYP3A7, DACT1, DAPK2, DCLK1, DENND2A, DHRS13, DHX58, DIAPH3, DMD, DNM3, DPP4, DSP, DUSP26, DYNLT3, DYSF, EDIL3, EDN1, EFR3B, EGR2, EIF4EBP1, ELFN2, ELN, ENC1, EPAS1, EPRS1, FAM43A, FAXDC2, FBLN1, FGF1, FGF13, FGL2, FMO2, FMO3, FOXQ1, FOXS1, FSTL3, FXYD1, FZD8, GADD45B, GALNT10, GALNT15, GALNT18, GCHFR, GDF5, GDF6, GET1-SH3BGR, GFRA1, GLI1, GLIPR2, GLS, GPX3, GRB14, GRK5, GUCY1A1, GUCY1B1, GXYLT2, HACD4, HAPLN1, HBEGF, HDAC5, HES6, HGF, HHAT, HHIP, HLA-DMA, HLA-DMB, HMOX1, HS6ST1, HSD11B1, HSD17B6, HSPA13, HSPB3, HTR2B, IFIT1, IFIT3, IFITM1, IGF1, IGFBP3, IGFBP4, IGFBP5, IGFBP7, IL11, IL33, IL6R, IMPA2, INHBA, ISLR2, ISYNA1, ITGA11, ITGB8, ITGBL1, ITPKB, KANK4, KCNG1, KCNJ2, KCNK2, KCNN4, KCTD12, KIT, KITLG, KLHDC7B, KLHL41, KRT17, KRT18, KRT19, KRT32, KRT80, KRTAP1-5, LAMA4, LAMP3, LCE2A, LCE2C, LDLRAD4, LIF, LIMS2, LMO7, LOC105370706, LOX, LPAR1, LRRC20, LRRN4CL, LSAMP, LSP1, LTBP4, LYNX1, LYPD1, MAN1C1, MAOA, MAST4, MATN3, MBP, MCAM, MDFI, MEGF6, MFAP3L, MFAP5, MLLT11, MME, MMP24, MOXD1, MRAS, MSMO1, MT1X, MTHFD2, MX1, MXRA5, MYH11, MYOC, NALCN, NCF2, NEDD4L, NEURL1B, NFKBIZ, NKX3-1, NOX4, NPPB, NPR3, NPTX1, NR0B1, NR1H3, NR2F1, NR4A3, NTN1, NUAK1, NXPH4, OLFML1, OLFML2A, OSBPL10, OSR2, OXTR, P2RX7, P2RY1, PALMD, PAWR, PCDH18, PCED1B, PCK2, PDE5A, PDE7B, PDK4, PDLIM3, PDLIM5, PHLDA1, PI16, PKDCC, PLA2G4C, PLAAT4, PLCB4, PLEKHA6, PLEKHG4, PLEKHO2, PLIN4, PLN, PLOD2, PLPP3, PLPP4, PLXDC2, PMEPA1, POSTN, PPARG, PPARGC1A, PPL, PPP1R13L, PRG4, PROC, PRPS1, PRPS1L1, PRRT2, PSAT1, PSMB9, PTGIR, PTGS1, PTHLH, PTN, PTPRN, PXDC1, PYCARD, QPCT, QPRT, QSOX1, RAB7B, RAC2, RAI14, RASL11A, RASL12, RASSF5, RBP1, RFLNB, RGCC, RGS2, RIPOR3, RTKN2, RTP4, RUNX1, S100A4, S1PR1, S1PR2, S1PR3, SAMD11, SAMD5, SBSN, SCN4B, SCRG1, SCX, SEC11C, SECTM1, SELENBP1, SELENOP, SEMA7A, SERPINE1, SERPINE2, SERPINF1, SERPING1, SERTAD4, SFRP1, SGCG, SGSH, SH3PXD2A, SHC3, SHISA3, SIK1, SIPA1L2, SKIL, SLC15A3, SLC17A9, SLC27A3, SLC39A14, SLC40A1, SLC7A1, SLC7A5, SLC7A8, SLC9A9, SLCO2A1, SLITRK6, SMAD3, SMCO4, SNED1, SOCS1, SOCS2, SOD3, SORCS2, SPDL1, SPIRE2, SPOCK1, SPRY1, SRRM3, ST8SIA1, STAR, SUSD2, SVEP1, SYNDIG1, SYNE3, SYT12, TAGLN, TBX2, TCF21, TES, TFPI, TGFBR3, THBD, THBS2, THUMPD2, TLE1, TM4SF1, TMC7, TMEM119, TMEM158, TMT1A, TMTC1, TNFAIP6, TNFRSF12A, TNFRSF14, TNFSF4, TNS1, TNS2, TNXB, TPM1, TRIB3, TSGA10IP, TSPAN13, TSPAN2, TUFT1, TXNDC5, UAP1, UBA7, UCK2, UNC5B, VAT1L, VEGFD, VSIR, VWCE, WNT5B, XRCC4, XYLT1, ZFP36L2, ZNF365, ZNF395, ZNRF1
Column: elife-79840-supp2.docx-0-GeneName
Caption: by TGF-β in control conditions (threshold: log2 fold change >2, adj. p-Value <0.05, see **Supplementary file 2**)  Attenuation of the TGF-β response following PRRX1 knock-down.The table contains the best 597 genes significantly modulated by TGF-β in NHLF treated with siControl#1 and #2 (log2 fold change >4; adj. P Val <0.05). The table indicates the Fold Change (FC) for each of the genes: (i) column 1: TGF-β1" stimulation in presence of siControl#1; column 2: TGFβ1 fold stimulation in presence of siRNA#1; column 4: TGFβ1 fold stimulation in presence of siControl#2; column 5: TGFβ1 fold stimulation in presence of siRNA#2". Columns 5 and 6 give the percentage of residual modulation by TGF-β for each PRRX1 siRNA. Modulations are shown in progressively brighter shades of blue (attenuation) and orange (over-activation). The mean residual fold change following PRRX1 KD is 56.6% (siRNA#1) and 80.0% (siRNA#2)

Genes (103): AAK1, ABCC5, ACTN1, ADCY3, ALDH3A1, ANGPTL2, ANKH, ANTXR1, AP2A1, ASB2, ASPN, BACE2, BAG4, BCAS4, BLTP2, BPIFB1, BRD8, CADPS, CAMK1D, CAPN5, CARM1, CC2D2A, CCDC142, CCDC88C, CCL13, CCL18, CCND2, CD248, CDH3, CDKN2C, CEP250, CFH, CHST3, CLDN15, CLIP2, CLMN, COL14A1, COL15A1, COL16A1, COL18A1, COL5A2, COL6A1, COL6A2, COL6A3, COL7A1, COMP, CP, CPXM1, CXCL14, DCLK1, DDO, DIO2, DOCK3, DOK5, ECM1, EFNB3, EGFL6, EML6, EPHB2, EYA2, FBLN1, FBLN2, FBXW9, FHL2, FHOD3, FLRT2, FMO1, FUT6, GABBR2, GALNT5, GDF11, GLT8D2, GPC1, GPR87, GPX7, GUCY1A1, HEPH, HOMER3, HS3ST1, HSD3B7, HSPA4L, IGF1, IGFBP2, IL13RA2, ILF3, INPP5D, ITGA7, ITGB4, KCNMA1, KCNMB1, KCNN3, KCNN4, LDOC1, LGALS7, LOXL1, LOXL2, MACROH2A2, NFATC4, NR2F2, PCLAF, PRRX1, RHBDD3, RUNX1
Column: elife-79840-supp1.docx-0-UPREGULATED_GENES_ANNOTATED_AS_TRANSCRIPTION_FACTORS_PANTHER_GO
Caption: all three IPF lung datasets compared to their respective control ones (Figure 1A and **Supplementary file 1**)  List of common up-regulated genes in all three IPF transcriptome database analyzed

Genes (106): IGSF9B, IRAG1, LPP, LRRC17, LTBP1, MAGED4B, MAP1A, MAP4K4, MEAK7, MFAP2, MMP7, MOXD1, MXRA5, MYOF, NAV2, NLGN2, NSG1, OGN, OLFM1, ORAI2, OSBPL6, P2RX5, P3H3, P3H4, PCDH7, PCNX2, PDLIM4, PDLIM7, PGM5, PIK3R2, PKIB, PLA2G15, PLEKHA4, POSTN, PPP1R12B, PRAF2, PRUNE2, PSD3, PTGFRN, R3HDM1, RAB3GAP1, RAMP1, RBBP4, RHOD, RNFT2, ROR2, S100A2, SCARA3, SCG5, SEMA3C, SERINC2, SERPINB5, SEZ6L2, SFI1, SFXN4, SH3GL1, SHC3, SLC1A4, SLC22A23, SLC29A3, SLC4A4, SLC6A8, SMAD1, SNCAIP, SOX2, SPP1, SRGAP3, STK36, STK38, STMN3, SYNDIG1, SYNJ2, SYNPO2, SYNRG, SYT8, SYTL2, TAB1, TENM4, TFF3, TGFB3, TGFBI, TGFBR2, THBS2, TM7SF3, TMED10, TMEM158, TMEM40, TNPO1, TP63, TP73, TRA2A, TRIM29, TRO, TRPM4, UGT1A9, USP35, VILL, VWA1, WRAP53, XPR1, ZDHHC13, ZMIZ1, ZNF207, ZNF671, ZNF71, ZNF862
Column: elife-79840-supp1.docx-0-UPREGULATED_GENES_ANNOTATED_AS_TRANSCRIPTION_FACTORS_PANTHER_GO_2
Caption: all three IPF lung datasets compared to their respective control ones (Figure 1A and **Supplementary file 1**)  List of common up-regulated genes in all three IPF transcriptome database analyzed

Paper: PMC10275639
